Paper: PMC11663968
Gene lists read by software from the paper's tables and supplementary files (Rummagene). Names were converted to human gene symbols, whatever the organism studied; row order is not kept.

Column: mmc5.pdf-14-Unnamed_0
Genes (6): AP1S1 MOGAT3 NAT16 SERPINE1 VGF ZNHIT1
